Source: Rummagene, which extracts columns of genes from supplementary tables. Genes are given as human symbols even where the study used another organism, and not in the table's order.

Genes (20): AKT2 ARID1A ATRX CCNE1 CDKN2A CHEK2 CXCR4 GNA11 KDM6A KIT MAP2K2 MAPK1 MYC PDGFRA PIK3CA RB1 SLC34A2 STAG2 TERT TP53
Column: BLOODA_ADV-2023-010906-mmc1.pdf-1-ATM

Genes (17): ARID1A ATM CCNE1 CDKN2A CHEK2 CXCR4 EZH2 FANCL FGFR3 KDM6A KMT2D KRAS MSH6 MYC RAD51B TERT TP53
Column: BLOODA_ADV-2023-010906-mmc1.pdf-2-TP53

Genes (16): ARID1A ATM CHEK2 CXCR4 KDM6A KRAS MAPK3 MSH6 NBN PAX5 PTPN11 RAD50 RAD51B TERT TP53 VHL
Column: BLOODA_ADV-2023-010906-mmc1.pdf-3-PIK3CA

Genes (13): ARID1A ATM BRAF CXCR4 FANCL HNF1A KRAS MAPK3 NF1 RAD51B STAG2 TERT TP53
Column: BLOODA_ADV-2023-010906-mmc1.pdf-4-MSH6

Genes (13): ARID1A ATM BARD1 CXCR4 IDH2 KDM6A MSH6 MYCN NRAS PIK3CA RB1 TP53 TSC1
Column: BLOODA_ADV-2023-010906-mmc1.pdf-5-CHEK2

Genes (21): ARID1A ATM BARD1 CCND2 CCND3 CDK4 CHEK2 CXCR4 ERBB3 KDM6A KRAS NBN NRAS PIK3CA PIK3CB PTPN11 RAD52 RAF1 RB1 STAG2 TP53
Column: BLOODA_ADV-2023-010906-mmc1.pdf-6-ARID1A

Genes (16): AKT2 CCND2 CCND3 EZH2 FGFR2 GNA11 KIT MAP2K2 MAPK1 PDGFRA PIK3CB PTEN RAD52 RAF1 SLC34A2 VHL
Column: BLOODA_ADV-2023-010906-mmc1.pdf-8-TSC1

Genes (9): ATM BIRC3 BTK CXCR4 EP300 MYC NOTCH1 TERT TP53
Column: BLOODA_ADV-2023-010906-mmc1.pdf-15-Gene

Genes (5): ARID1A CXCR4 KDM6A TERT TP53
Column: BLOODA_ADV-2023-010906-mmc1.pdf-16-CXCR4

Paper: PMC11006814
